Gene lists read by software from the paper's tables and supplementary files (Rummagene). Names were converted to human gene symbols, whatever the organism studied; row order is not kept.

Genes (5): ENTPD1, FAP, CD36, THY1, DPP4
Column: fphys-12-694605.nxml--Markers
Caption: references are available concerning the role of Fbs defined by CD90, FAP, PDGFRα/PDGFRβ and CD**2**  The function of surface markers per se in tissue fibrosisCD90PDGFRα/βFAPCD26CD36CD39

Paper: PMC8319956
